Gene lists read by software from the paper's tables and supplementary files (Rummagene). Names were converted to human gene symbols, whatever the organism studied; row order is not kept.

Genes (62): MADD CILP2 HMG20A HNF4A PPARG CAMK2B TCF7L2 WARS1 GCKR HNF1A BCL2 WFS1 GATAD2A HIP1 ZFAND6 ANK1 KCNQ1 ERAP2 OR4S1 GRB14 KCNJ11 BCAR1 GCK FTO ELP1 GRB10 ADCY5 MPHOSPH9 GRK5 IGF1 ZFAND3 DNLZ JAZF1 SLC16A13 PRC1 PSMD6 DPYSL5 IGF2BP2 G6PC2 FAF1 MSMO1 BLTP3A P2RX2 SGSM2 CRY2 AP3S2 MACF1 THADA ZBED3 SRR GLS2 ARAP1 PROX1 TP53INP1 GIPR VPS26A KLHL42 PEPD LARP6 AMT TOP1 GPSM1
Column: ncomms11764-s2.xlsx-paper_table_direct_gene-GWAS_locus_gene_namea
Caption: Supplementary Dataset 1Detection of independent genic eQTLs associated with T2D and related traits. T2D and related trait GWAS and candidate gene-associated variants were tested for association with genes whose most distal TSS was within 1Mb of the variant. aWe use GWAS to denote GWAS or candidate gene studies; bRisk/trait increasing allele (set to risk/trait increasing allele for majority of traits when trait coefficient directions are not concordant); cT2D Odds Ratio (OR) or trait effect size for GWAS risk or trait increasing allele; deQTL effect for GWAS risk or trait increasing allele; edecile 10 denotes most muscle specific expression, NA denotes insufficient expression in the Illumina Body Map tissues to estimate specificity; fTable contains all results with GWAS SNP eQTL q-value

Genes (125): OTOF CCDC61 CCL24 LPIN3 WASHC3 APEH TRA2B ANPEP CAMK2B ZNF710 SLC25A29 LNPEP INKA1 MUC22 GRB10 ABCC8 GRB14 PSTPIP1 RCN2 KRTCAP3 STARD10 BCL2 GATAD2A THOC7 POM121C YKT6 FADS1 KLHDC8B G6PC2 ABCB9 VARS2 NUP160 MAN2A2 MST1R PPM1G RBM6 P2RX4 IQGAP1 ABCF1 TCF19 C4A JPH2 COBLL1 MRPS35 CELF1 BORCS8 OSER1 SFTA2 MADD NR1H3 BAG3 OSBPL5 WFS1 NICN1 RHOA RCCD1 JAZF1 ANK1 SNRPC CASTOR2 MST1 TRIM73 CDKN2C ENTR1 SCN3A NDUFAF6 ZFAND6 ERAP1 WARS1 VPS33B FTO QRICH1 KMT5A SPRYD4 CAMK1D CGREF1 ZFAND3 SYN2 SUPV3L1 BLTP3A GPSM1 IP6K2 PPP2R2C CPE AMT NCR3LG1 LARP6 BCAR1 SLC38A11 MAU2 C12orf43 CYB561D2 FNBP4 GOLGA3 RAPSN CDC123 SLC5A6 METTL16 ERAP2 ACP2 CTNNAL1 ARHGAP1 GPN1 MAPRE3 SPPL3 CCHCR1 KHK C1QTNF4 MTCH2 PABPC4 MPHOSPH9 MACF1 PARP14 SV2B DPYSL5 TIMP4 NOSTRIN SRR DDB2 SLC39A13 PEPD TAF11 SNX17 TMEM258 SLC16A13
Column: ncomms11764-s2.xlsx-paper_table_direct_gene-eQTL_Gene

Genes (8): ANK1 AMT JAZF1 KCNJ11 PROX1 ERAP2 ZFAND3 GPSM1
Column: ncomms11764.nxml--GWAS_locus_gene_name
Caption: pruning at r2<0.2. The top conditional cis-eQTL signals for GWAS SNPs are shown in **Table 1**  Detection of independent genic cis-eQTLs associated with T2D and related traitsERAP2LNPEPCTD-2260A17.2AMTANK1FADS1CCHCR1HCG27NICN1JAZF1ABCC8GPSM1PROX1-AS1ZFAND3

Genes (11): GPSM1 LNPEP CCHCR1 FADS1 ABCC8 AMT ERAP2 ANK1 NICN1 ZFAND3 JAZF1
Column: ncomms11764.nxml--eQTL_gene

Paper: PMC4931250
